Paper: PMC8857797
Source: Rummagene, which extracts columns of genes from supplementary tables. Genes are given as human symbols even where the study used another organism, and not in the table's order.

Column: 12885_2022_9290_MOESM1_ESM.docx-3-Table_S4_Top_20_ceRNA_network_constructed_in_10_stage_I_LUAD_patients_3; 12885_2022_9290_MOESM1_ESM.docx-3-Table_S4_Top_20_ceRNA_network_constructed_in_10_stage_I_LUAD_patients_4
Caption: The schematic diagram was constructed to display the methods of the present study (Fig. **1**)  Additional file 1: Table S1. Top 20 DEmRNAs identified between tumor and adjacent normal tissues in stage I LUAD patients. Table S2. Top 20 DEmiRNAs identified between tumor and adjacent normal tissues in stage I LUAD patients. Table S3. Top 20 DElncRNAs identified between tumor and adjacent normal tissues in stage I LUAD patients. Table S4. Top 20 ceRNA network constructed in 10 stage I LUAD patients. Table S5. Hub lncRNAs predicted by WGCNA using TCGA dataset
Genes (6): HM13, KSR2, POFUT2, RAB11FIP4, RNF157, ZNF774
